Paper: PMC12328876
Gene lists read by software from the paper's tables and supplementary files (Rummagene). Names were converted to human gene symbols, whatever the organism studied; row order is not kept.

Column: 12672_2025_3340_MOESM2_ESM.xlsx-Sheet1-Gene_Symbol
Genes (1038): SLC30A10 ADCYAP1 FMO3 PRKAA2 NOC2L LBR APLP1 CPOX MT-CO3 CASQ2 CXCL8 CREB1 ALPP HSP90B1 SUMF1 SERPINE1 GRIN2C PNPLA6 BIRC2 LIF ENO1 GLA PRTN3 FGFR1 SLC33A1 MAP1LC3B HSPB2 UGT1A1 HRG HRAS FLOT2 PNPLA3 PPIG AFP COPZ1 A2M CAV1 PXN ANPEP MMP3 SLC1A2 CD274 G6PC1 UCP2 ALG1 PHLDA1 TIMP1 COL2A1 TUBB EIF4E BLZF1 GLRX COX10 ALDH7A1 KCNJ2 SOD3 CD38 P2RX4 EIF2AK3 DNM1L BAX SLC2A1 SLC40A1 FH NGFR PPARG BNIP3L COASY SNCA SCN8A CYP3A5 CEP104 ALDH2 LGALS1 FLNA IL1A ATF2 GSS IKBKG CD40 COX11 INTS4 GJB3 IRF1 SCN4A OGG1 COL8A2 PGR GLO1 MT1B XPO1 MAPT TKT PFN1 CALR PSTPIP1 XBP1 MSR1 CDKN1B KLK3 UNC13A BAK1 PRND LTBP1 NR1H2 KRT8 ATP7B DAO GAL GAPDH CYP2E1 BRCA2 TPT1 CALM2 SMPD1 MB KRAS ATAD3A SYK CCN1 ENO2 TGOLN2 PLA2G2A CCDC93 BDNF PAH SLC8A1 TLR4 CCL5 TYRP1 F8 IL3 WRN B2M CDC45 IL18 GSTM1 FECH SMAD4 CITED2 PEX6 EHMT2 ADIPOQ CA2 ACADVL CYP1A2 BCL2L11 H1-4 C5 KCNN2 SETD2 MBD6 ADPRS RXRA C12orf43 BCL2L1 GLRA1 AOC2 KCNE1 CYCS PLG LOXL3 HMGCR NEXN UBC ADM PDZD11 PVALB CSF1 SLC6A3 EEF1A1 SNCAIP GGT1 SELE ATM APOE MYC ABCC1 SURF1 MDH2 IL5 F2R MAP2K2 PRPF8 EPAS1 SERPINA3 SREBF1 CP AGTR1 AKR1B1 HSPA5 HIF1A CYP2B6 GPR65 ERBB4 GLS PSME1 STAT1 CHUK YWHAQ SRC OPTN ODC1 SCNN1A LRG1 PRDX2 GSR MAPK1 F10 RNASE1 CTSL SORL1 KDR CEBPB NEU1 PDIA3 ERBB2 TRMU ROCK1 TECRL SUCLG1 IFNB1 BBC3 LDLR CD4 HTN3 PMM2 GBE1 MT1F ABCA1 SELP S100A5 HDAC9 SERPINF2 ETFDH BMI1 CYP1A1 SUOX CYP1B1 VCP SPG7 NAIP GUSB TAC1 VIM MYH11 LTBP4 DAG1 PTPN1 MAP3K14 MUC1 PIK3CB EDN1 PRKCH C1QBP BCL2 MT1E ALDH18A1 FN1 GPC3 PLA2G6 ANXA5 KRIT1 AR TNFSF10 PDPK1 SERPINF1 IGF2 OAS1 FOS MT1G CTSA HPS3 CCR5 GSK3B SLC22A2 ZMPSTE24 F3 NOS2 CASP9 PLAT VIP NOS3 VIPR1 POGZ TTR OVOL2 LEPR NEDD4L HSF1 PSMB4 RANBP2 MBP ABCB4 ABCD1 CCND1 IDH2 CYP2D6 KIF7 IKBKB LMNA NPM1 MTOR SNTA1 FAH HPS6 CALCR RASL12 STAT3 PTPA XRCC6 SOST HNF1A APOD PLAUR PEBP1 PSENEN NTRK1 HBEGF VWF STEAP2 FBLN5 NLRP3 COQ4 CFTR PAM RECK HBB ADAM17 CEACAM5 HADHA MAP2 FBN1 AQP1 CTSD COX16 FKBP6 EZH2 MPO HLA-DRB1 THPO COL1A2 GCG KIF1B ANKRD9 ASPA SPART SNX27 TJP1 SOD1 NFKB1 SELENON CRP NTRK2 STIP1 SFTPA1 DCTN1 GAA UBE2L3 ATP5F1A NFKBIA HSPA4 AOC1 GNAS IL10 ECHS1 C4B CBX5 DFFB OXTR PPIF VCL TGM2 RYR1 TLR2 CRYAB E2F1 DNASE1 ADNP SLC25A5 ATP13A2 SLC25A13 CXCL12 TNFRSF11B VMA22 CCK APP NMNAT1 F2 FASN CCDC22 MME CFL1 LOXL4 CASP8 COX15 CEP290 SFN GPC1 ANG PRKACA ERF ATF4 CST3 COG6 SATB2 MMP2 BRCA1 NOS1 NTF3 MSH2 RAC1 ATP7A ITGB1 FTL MCL1 IL13 TNFRSF1B HNF4A ALDH1A1 NR1H4 HPRT1 CDK1 GOLM1 PRDM2 COL5A1 CYP2A6 DIABLO SPATA2 APLP2 NME1 CHAT EPO ESD ELANE ATP5F1D VDR H4C16 IL1RN APOB MTF1 POMC MAPK8 HARS1 COX6A2 FASLG TOP1 BLOC1S1 MBTPS1 SLC31A1 EGR1 COMMD1 S100B FTH1 AKR1A1 COPA HP GRIN2A STMN1 ABCB1 CUL1 CETP STEAP3 LOX AKAP9 PGAM4 YWHAE CEL IAPP NFU1 OGDH SOD2 SCN5A OXA1L IL7 AGER SYNGAP1 BAD IFNG AHCY CDH2 GP1BA HSPA8 IFNA1 CASR PIGY CTSB MAPK14 HYOU1 CYP3A4 CYP2C19 FGF2 CHRNA7 SLC31A2 TACR1 PIK3C2A GPHN PON1 HSP90AA1 HPX CYB5R3 COQ8A PTGS2 EIF6 OXT CPT2 SLC25A20 REN GSTM3 MLH1 CANX RARB ATG9A INTS5 TXN SST MT2A CASP3 ALS2 DDX3X BAG3 INTS3 APC EPS15 SLC30A1 APOA1 DNM1 MAP2K4 AHR IL17A CFI GRIN1 ITGB2 TYMP TNFRSF1A PNOC PARP1 HNRNPA2B1 PON2 TYR WT1 ALPL COX17 EDNRB IDO1 IL4 XAF1 HAMP MT1A CD28 RPS6KA1 ATXN2 PAFAH1B1 TRDN HK2 SETX EZR SCARB2 TRAF4 SCN4B ESR2 ULK2 VCAM1 GRIN2D HSPB1 PKM PSEN2 EIF4A1 PRKD1 ABCB7 ALK SLC22A5 MT3 TP53 VPS35L APCS PIK3C3 TFF3 FLNB CCNB1 HPS5 SYP SRFBP1 FUS MBD4 S100A8 TF IL2RA PRL SCO2 SQSTM1 TWIST1 BRAF C3 SPP1 PYCR1 AP1S1 APOC3 GLUL FXR1 PGK1 PRKCG LALBA FGA EIF2AK2 CYP19A1 C9orf72 CD36 AOC3 ACP1 EFEMP1 SLC11A2 HMOX1 TSPO LCAT GRP LDHA MT-CYB KRR1 SNAI1 KITLG FLNC ATP6V0A1 MSX2 APEX1 AIFM1 CD47 DCTN4 PSMD2 GJA1 MIA2 LAMP2 PTPN3 ATP6AP1 EPHX1 THBS1 SATB1 PIK3R1 SPHK1 RHD LOXL1 FCGR2A PIK3CA MMP9 ACTB ZEB1 CAT ABCG2 FXN MMP1 GSN SYNE1 RNF7 ATXN3 ABCB6 MAPK3 CASP1 ARF1 NUDT1 SLC51B PSEN1 BCLAF1 SLC7A11 IGFBP1 CRYAA TIMP3 PLA2G7 SNAP29 ABCC6 SLC6A4 PTCH1 HEPH CUL3 KCNQ1 DPAGT1 CTLA4 CACNA1A ABCC2 COG2 CDKN3 HTR3A CHKA ULK1 BIRC5 CBLIF CSTB PON3 DOLK SLC30A2 CYP2C9 CSTA CFH PTX3 RPL36A-HNRNPH2 JAK2 DTNBP1 ALAD CARD16 SNCB FAS COL4A1 PRSS1 TFAM PIN1 UBA1 COX6B1 PGAM1 PTPRC PTPN11 SCT YWHAB ESR1 NPY TOP2A HSPD1 PRKN SLC26A2 GSTT1 ALB MTHFR PINK1 STK11 SLC25A4 IL2 LPL TRPV1 COX7B P4HB COX7C MAOA IL1R1 SDHB CIITA SFTPB HADHB PRKCB FKBP4 HSD17B10 UQCRFS1 SPARC MT-CO1 CBS KRT18 CLCN1 AVEN SMN1 GADD45A IDH1 KPNB1 TH SDHD DNAH8 P2RX7 ALG2 COX8A MAP2K1 CASP7 SLC25A3 CCNA2 TRPM2 SDHA TP63 IL6 BECN1 TGFB1 SLC4A11 EIF2S1 RIPK1 IL1B XDH S100A9 BCS1L TFRC LPA POR COX6A1 GFAP PML PLA2G4A BMP6 DNMT1 F5 MFN2 RAF1 PNKP BTK TNF SLC26A1 CLU APBB1 MT1X NPPA NQO1 DBH MAP3K5 NTRK3 MUC2 CAV3 NDRG1 COX5A CSF3 KCNE2 PRDX6 GPI ACHE SERPINA1 ACE2 CCL2 PPP2R1A ACTG1 PROC DLD MTR SLC1A3 CUTA BACE1 NFKBIB ABL1 AVP FARSB INTS6 NMT1 FLT3 MAP2K7 VEGFA PTGS1 GPX4 ATOX1 ATP6V0A2 MOXD1 TMPO DRD2 INPPL1 AGT TFF1 TBX5 MDM2 PLAU SLC26A4 APOH MT1M AKT1 CNP CACNA1S VPS35 ALG13 TFAP2A LRP1 XRCC1 KCNJ10 FURIN SSTR2 CCS OPA1 COX19 BNIP3 ADA ELN VIPAS39 STEAP1 MMACHC CNTF TYMS LMNB1 STXBP1 XIAP ADAM10 VTN THBD LAMP1 ACE CDKN1A SERPINC1 SCO1 PRNP LTF BCL10 ANXA4 IGF1 NFE2L2 CDC42 EGFR INS CDKN2A CD40LG MAN2A1 ALDH9A1 TP73 AP5M1 HBA1 COMMD2 SELENBP1 ANK2 CAPN1 DDC F9 S100A13 CXCR4 PRDX1 APOA4 ALOX5 IGFBP3 GRHL2 APOA2 MAPK10 SLC25A6 SP1 DDIT3 NCAPH2 SGCB HRK PRDX5 CACNA1C PPIA COX4I1 KCNJ5 PRDX3 NTF4 IDUA BMP2 C11orf65 PPARA ECE1 SLC17A5 GSTP1 PPARGC1A ITGB4 GCLC CALM1 RPS27A EGF MET S100A4 FGF1 COG7 NFKB2 LOXL2 SKP1 IMMT ICAM1 JUN TMPRSS6 PTRH2 FOXO3 KCNH2 MT-ATP6 RYR2 TLR7 PTEN TARDBP MMP7 S100A12 YWHAZ HBG2 AFG3L2 MT4 NPC1 EFEMP2 NGF RAB7A BIRC3 IGF2R PRKAA1 PIK3CG G6PD SREBF2 BGLAP RBX1 RACK1 VHL RAB5A IVL HMGB1 MAPK9 DHFR HGF CCL3 AP1B1 CTNNB1 GPT CHMP2B CDH1 NAGLU OLR1 VPS33B MAP1LC3A HFE AHSG MYL2 GPX1 RBP4 TAC3 TRAF6 TERT DAXX PRKCA PGM1 FARS2 CSF2 KNG1 INTS2 PARK7 HPS4 LEP FOXO1 PAK4 RPSA DSPP PRKDC COA6 FOLH1 RHO PCNA MAOB HTT KARS1 ELK1 ATF6 XRCC5 STEAP4 CTRL MT-CO2 MT1H ATP8B1 COQ2 CASK ADAMTS13 DCT ITGB3 FGF14 CD44 SCG5 GABRB3 COL1A1 TPI1 GRIN2B RELA ACTC1
